Paper: PMC11331756
Gene lists read by software from the paper's tables and supplementary files (Rummagene). Names were converted to human gene symbols, whatever the organism studied; row order is not kept.

Column: 12964_2024_Article_1786.nxml-Table_1-Target
Genes (5): IQGAP1, PIAS1, SENP2, SENP7, PIAS3
